Paper: PMC9668692
Gene lists read by software from the paper's tables and supplementary files (Rummagene). Names were converted to human gene symbols, whatever the organism studied; row order is not kept.

Column: mmc2.xlsx-Sheet1-Gene
Caption: Table S1. NHSM vs. isogenic primed differentially expressed genes, related to Figure 3Differentially expressed genes (adj. p-value < 0.05, basemean >50, paired analysis by the line and timepoint) between NHSM and isogenic primed cultures at similar timepoints. The table contains normalized data from all 60 samples with a column indicating whether the gene was up or downregulated in our NHSM cultures compared with our primed
Genes (883): AADACL3, AAK1, AASDH, ABAT, ABCG2, ABI3, ACACB, ACAT1, ACOT7, ACTB, ACTG2, ACTN1, ACTN4, ACTR3, ADAM19, ADAM22, ADAM33, ADAM9, ADAMTS13, ADAMTS4, ADAMTSL4, ADCY2, ADGRL4, ADH5, ADM, ADSS1, ADSS2, AEBP1, AFAP1, AFP, AGO2, AGPAT3, AHNAK, AHNAK2, AJAP1, AK7, AKAP3, ALCAM, ALDH6A1, ALDH7A1, ALPL, AMPH, ANK1, ANKRD1, ANKRD33B, ANO2, ANO6, ANXA1, ANXA11, ANXA2, ANXA3, ANXA5, ANXA6, AP1S1, AP2A2, APELA, APP, ARCN1, ARHGAP1, ARHGAP23, ARHGAP32, ARHGAP40, ARHGEF26, ARID3A, ARID3B, ARPC1B, ARPC2, ARPC4, ARRB1, ARSI, ARSJ, ARX, ASCC3, ASCL1, ASS1, ASTN1, ATF4, ATF6B, ATF7IP, ATP1A1, ATP1B1, ATP1B2, ATP2A2, ATP5MC2, ATP8A1, AXIN1, AXL, B4GALNT3, BAALC, BAG2, BAG3, BAMBI, BAZ2B, BDH2, BEND5, BEND6, BLCAP, BMP4, BNC1, BOK, BOP1, BRME1, C11orf24, C2CD5, C3orf70, CAB39, CABIN1, CACNB4, CALB2, CALCR, CALD1, CALU, CAP1, CAPNS1, CARD10, CARF, CAV1, CAV2, CAVIN1, CCDC14, CCDC171, CCDC177, CCDC25, CCDC86, CCDC88A, CCN1, CCN2, CCND1, CCNT2, CCNY, CCNYL1, CCPG1, CD151, CD44, CD59, CD81, CDC14B, CDC34, CDC42BPA, CDC42EP1, CDC42EP3, CDC7, CDH13, CDH20, CDH5, CDIPT, CDKN1A, CDKN2A, CDKN2B, CDR2, CEMIP2, CENATAC, CEP162, CES3, CFAP20DC, CHPF2, CHPT1, CHST12, CHST7, CHSY1, CIT, CLDN11, CLGN, CLIC1, CLMB, CLMP, CLN8, CLPB, CLSTN3, CLTB, CNKSR2, CNN1, CNN2, CNRIP1, CNTN4, COL12A1, COL17A1, COL18A1, COL1A1, COL23A1, COL4A1, COL5A1, COL5A3, COL7A1, COL8A1, COL9A1, COL9A3, COPG2, COQ10B, CORO1C, CPM, CPNE2, CREB3L1, CREB3L2, CREB5, CRIM1, CRTAP, CST1, CTNNA1, CTNNA2, CTNND2, CTTN, CYB5D2, CYP26A1, DAPK3, DDAH1, DDX24, DEK, DENND1B, DENND3, DGKA, DIAPH3, DNAJB11, DNAJC3, DNM3, DOCK3, DOP1A, DORIP1, DRAM1, DSE, DSP, DSTN, DTNA, DTWD2, DTX3, DUSP10, DUSP14, DUSP5, DUSP6, DYRK3, DYRK4, DYSF, DZANK1, EBI3, ECE1, EDN1, EDNRB, EFL1, EFNA3, EGR1, EHD2, EHD4, EIF2AK2, EIF3L, EIF6, ELAVL4, ELF4, ELK3, ELN, ELOVL1, EMID1, EMILIN2, EMILIN3, EMP3, ENOSF1, ENPP2, ENTPD6, EOGT, EPHA2, ESAM, ETV4, ETV5, EXTL3, EZR, F3, FADD, FAHD2B, FAM168A, FAM174B, FAM227A, FAM3C, FANCL, FBLIM1, FBXO7, FECH, FEZF2, FGF1, FHL2, FHL3, FKBP1A, FLI1, FLII, FLNA, FLNB, FLNC, FMN2, FN1, FOSL1, FOSL2, FOXD1, FOXL2NB, FOXN4, FREM2, FTL, FURIN, FUT4, FXN, G6PD, GABRA3, GABRG2, GABRP, GADD45B, GAL, GALNT2, GAPVD1, GARIN1B, GATA6, GCLM, GCNT4, GDF11, GDPD5, GFOD1, GFRA2, GJB2, GLB1L, GLIPR1, GLIPR1L1, GLIPR2, GLRX3, GLS, GLUD1, GNAZ, GOLGA3, GOLGA6L9, GPAM, GPBP1, GPC2, GPCPD1, GPM6A, GPR37, GPR39, GPRC5C, GRM2, GRPEL1, GSR, GSTA4, GSTO1, GSTZ1, GTF2I, H1-0, HACD1, HAUS5, HECW1, HECW2, HEXB, HIVEP3, HK1, HMGN1, HMOX2, HNMT, HS6ST3, IER3, IFFO2, IFNAR2, IFT52, IGFBP4, IGFBP6, IGFBP7, IKBIP, IKZF4, IL11, IL32, IL4R, IL6, IMP4, INA, INF2, INHBA, IRAK1, IRS2, ITGA3, ITGAV, ITGB1, ITIH5, ITM2B, ITPR2, ITPRID1, JAK2, JAM2, KANK1, KBTBD8, KCMF1, KCNAB3, KCNJ8, KCNK10, KCNMA1, KCNQ3, KCTD10, KDELR3, KDM6B, KDSR, KIF15, KIF6, KIFC3, KLF11, KLF5, KLHL29, KLHL3, KMT2E, KMT5B, KNTC1, KPNA6, KREMEN2, KRT17, KRT18, KRT8, LAMA1, LARGE1, LASP1, LEMD2, LEPROT, LGALS1, LHFPL2, LIMS1, LIMS2, LMNA, LNP1, LPP, LRAT, LRP8, LRRC49, LRRC8A, LRRC9, LRRFIP1, LSM10, LTBP2, LYN, MACF1, MACO1, MAFF, MAFG, MAMDC2, MAP2K3, MAP2K6, MAP3K14, MAP4, MAP4K4, MAPKAP1, MARCHF4, MARCHF8, MARCKSL1, MATCAP1, MATR3, MCAM, MDM2, ME1, MED10, MED15, MED28, MEIOC, MESD, MFAP3L, MFAP5, MICAL2, MICALL1, MLPH, MMP10, MMP11, MMP19, MNS1, MOSPD1, MPI, MPND, MRGPRF, MSN, MT2A, MTAP, MTCL1, MTSS1, MUC4, MYADM, MYCBP, MYDGF, MYEF2, MYEOV, MYH9, MYL12A, MYL7, MYL9, MYO18A, MYO1C, MYO5A, MYOCD, MYOF, NAALAD2, NABP1, NACC2, NALF1, NCAN, NCKAP1, NCOA4, NCR3LG1, NDC80, NDEL1, NDFIP2, NELL2, NET1, NEURL1B, NEXMIF, NFAT5, NFATC1, NFE2L2, NHLRC3, NHSL2, NHSL3, NIBAN2, NIPAL4, NKAIN3, NLGN1, NMD3, NMU, NOVA2, NPLOC4, NPPB, NPTN, NQO1, NREP, NRG3, NRK, NT5DC3, NT5E, NTM, NUP210, NXPE3, OARD1, OCIAD2, OGFR, ORAI1, OSBPL9, OSMR, P3H2, P4HB, PAFAH1B3, PAN2, PARP16, PARVB, PASK, PBLD, PBX3, PCDHB13, PCDHB15, PCDHB16, PCDHB9, PCYOX1L, PCYT1A, PDCL3, PDE10A, PDGFA, PDGFB, PDHB, PDLIM2, PEA15, PEAR1, PEDS1, PELO, PERP, PFKM, PFKP, PGAM2, PHLDA1, PHLDA2, PIEZO1, PIK3CD, PIM1, PISD, PITPNM2, PITRM1, PITX2, PKP2, PLAU, PLCD3, PLCH1, PLEC, PLIN2, PLK2, PLOD1, PLOD3, PLP2, PLXND1, PNISR, PNMA8C, PODXL, PODXL2, POLDIP2, POLI, POSTN, PPIP5K1, PPP1R9A, PPP3CC, PPP6R1, PREX2, PRKAG2, PRMT9, PRNP, PROS1, PRR36, PRR5, PSEN2, PSMA7, PSMD14, PSMD8, PSME4, PSRC1, PTBP2, PTBP3, PTPN11, PTPN14, PTPN9, PTPRN, PTPRO, PXDN, PXN, RAB11FIP1, RAB11FIP5, RAB13, RAB17, RAB20, RAB34, RAB35, RADIL, RADX, RALBP1, RANGAP1, RAP1A, RAPGEF1, RASA3, RASGRP1, RBM12B, RBM20, RBM38, RBMS2, RCBTB1, RCOR2, REC8, REEP1, REEP5, REXO2, RFTN1, RFX2, RFX5, RGS5, RGS9, RHBDF1, RIC1, RIN3, RIPOR2, RMND1, RNF14, RNF144B, RNF150, RPL41, RPS19BP1, RPS6KA4, RSU1, RTN1, RTP1, RUNX1, RUNX2, S100A10, S100A11, S100A16, S100A4, S100A6, SAMD4A, SBK1, SCAMP2, SCAND3, SCARF1, SCARF2, SCRN1, SDC4, SDF4, SEC31A, SELENBP1, SELENOF, SELENOI, SELENOS, SELENOT, SEMA6A, SEMA7A, SEPTIN3, SERINC3, SERINC5, SERPINE1, SERPINE2, SERPING1, SERPINH1, SETD3, SEZ6, SFMBT2, SFN, SFXN2, SFXN3, SFXN5, SH3BGR, SH3BP5, SH3RF2, SHB, SHISAL1, SIAH2, SLAIN1, SLC16A14, SLC16A9, SLC20A1, SLC25A20, SLC25A43, SLC2A14, SLC2A3, SLC35D2, SLC35G2, SLC37A4, SLC38A2, SLC38A4, SLC39A14, SLC3A2, SLC7A5, SLC9A1, SLC9D1, SLMAP, SMAGP, SMIM19, SNAP91, SNCA, SNCG, SNN, SOD1, SORBS3, SOWAHC, SOX12, SOX14, SP140, SP4, SPARC, SPATA6, SPATS2L, SPG11, SPIDR, SPP1, SPRED1, SPRED3, SPRY2, SPRY4, SQSTM1, SREBF1, SRGAP3, SRPX, SRPX2, SSR3, ST6GALNAC5, ST8SIA1, STAC, STEAP3, STK10, STK33, STT3A, SUCLA2, SULF2, SURF4, SVIL, SYNJ2, TAGLN, TAGLN2, TAX1BP3, TBC1D4, TEAD4, TENM4, TES, TFPI2, TGFB1, TGFB1I1, TGFBR2, THY1, TIA1, TIE1, TIMP1, TIMP3, TLN1, TLR4, TM2D2, TM7SF2, TM9SF3, TMBIM1, TMC1, TMC6, TMED3, TMED7, TMEM120B, TMEM214, TMEM254, TMEM40, TMEM43, TMTC2, TMTC3, TNFAIP2, TNFRSF10A, TNFRSF10C, TNFRSF12A, TNFRSF1A, TNFRSF21, TNNT2, TNS1, TOR1A, TOR1B, TOR4A, TOX3, TPCN2, TPD52L2, TPM1, TRAF2, TRAM1, TRAM2, TRIM22, TRIM5, TRIM8, TSC22D1, TSPAN9, TST, TTBK1, TTC21A, TUBB2A, TUNAR, TXNDC11, TXNRD1, TXNRD2, UBALD2, UBASH3B, UBE2L6, UBE3C, UBR4, UBTD1, UCN2, UGCG, UNC119B, USB1, USP12, USP49, UST, VANGL1, VASP, VCF1, VCL, VCP, VGF, VMP1, VOPP1, VPS11, VPS33B, VPS37A, VRK2, WDR1, WDR26, WDR77, WEE1, WNK4, WWC3, YBX3, YES1, YPEL5, ZC3H7B, ZDHHC9, ZFP36L2, ZFP57, ZFP62, ZNF154, ZNF292, ZNF300, ZNF334, ZNF471, ZNF501, ZNF502, ZNF559, ZNF560, ZNF616, ZNF677, ZNF76, ZNF84, ZNF844, ZNF891, ZNFX1, ZSCAN18, ZSCAN30, ZSWIM5, ZYX

Column: mmc14.xlsx-Sheet1-Gene
Caption: Table S13. Primer sequences for RT-PCR, related to STAR Methods and Figures 1, S1, S2, and S3
Genes (6): DPPA3, KLF17, KLF4, KLF5, NANOG, TFCP2L1

Column: mmc3.xlsx-Sheet1-Unnamed_6
Caption: Table S2. GSEA of NHSM vs isogenic primed differentially expressed genes, related to Figure 3Gene set enrichment analysis for upregulated and downregulated genes in the NHSM cultures compared with their isogenic primed cultures at similar time points using WikiPathways 2019 in Enrichr
Genes (35): ADAMTS4, APP, BMP4, CAPNS1, CDKN1A, CNN1, COL5A1, DSP, EDN1, EGR1, FADD, FOSL1, G6PD, GJB2, IGFBP4, IL11, IL4R, IL6, ITGB1, LYN, MACF1, MAFG, MAP2K3, NCKAP1, NET1, NQO1, PAN2, PDGFB, PLAU, POSTN, PRNP, RPS6KA4, SELENOS, TEAD4, VMP1

Column: mmc3.xlsx-Sheet1-Unnamed_7
Genes (48): ACTN1, APP, CALCR, CAP1, CAV2, CCND1, CD81, CDKN1A, CDKN2A, CDKN2B, COL1A1, COL4A1, CYP26A1, DSP, EDN1, EDNRB, FKBP1A, FTL, GAL, GATA6, GCLM, GSTO1, IL11, IL6, IRAK1, IRS2, ITGB1, MAFF, MAP2K3, MAPKAP1, MT2A, PIK3CD, PRNP, PXN, RALBP1, RAP1A, SELENOS, SERPINE1, SLC2A14, SPP1, STEAP3, TEAD4, TGFB1, TOX3, TUBB2A, TXNRD2, VASP, YES1

Column: mmc3.xlsx-Sheet1-Unnamed_8
Genes (50): ANXA1, ANXA5, APP, AXIN1, BAG3, CAB39, CCND1, CD151, CDH5, CDKN2B, COL5A3, CREB3L1, CTNNA1, EDN1, EDNRB, EGR1, FHL2, FLNA, FN1, GADD45B, GCLM, IL6, ITGA3, ITGAV, ITGB1, ITPR2, JAK2, KRT18, MDM2, NCOA4, NFE2L2, NLGN1, NQO1, NT5E, PDGFB, PPP3CC, PXN, RAP1A, RAPGEF1, RNF14, SLC2A3, SPARC, SPP1, STEAP3, TGFB1, TNFRSF1A, TXNRD1, TXNRD2, WEE1, YES1

Column: mmc3.xlsx-Sheet1-Unnamed_9
Genes (48): ABCG2, ACTG2, ACTN1, ALPL, ANXA2, ATP2A2, AXIN1, BAMBI, BOK, CAV1, CAV2, CCND1, CDKN1A, CDKN2A, CHPF2, COL5A1, CTTN, FHL2, FN1, G6PD, GSR, IL6, INHBA, IRAK1, IRS2, KCNK10, LTBP2, MAP3K14, MAPKAP1, MDM2, MT2A, NFE2L2, PDGFA, PDGFB, PIK3CD, PLAU, PTPN11, RAPGEF1, SELENOT, SLC3A2, SRPX2, TGFB1, TGFB1I1, TIMP1, TIMP3, TLR4, TRAF2, TXNRD1

Column: mmc3.xlsx-Sheet1-Unnamed_10
Genes (37): ACTB, ADAM19, ADM, ANXA3, ANXA5, ARPC2, CAV1, CCND1, CDKN2A, CDKN2B, CTNNA1, CTTN, ECE1, FN1, GADD45B, GCLM, IGFBP7, IRS2, ITGA3, JAK2, LMNA, MAP3K14, NFATC1, PDGFA, PEA15, PIK3CD, PSEN2, PTPN11, RAPGEF1, RUNX2, SELENOI, SERPINE1, SHB, SOD1, SPP1, TGFB1, TSC22D1

Column: mmc3.xlsx-Sheet1-Unnamed_11
Genes (45): ACTB, ANKRD1, ANXA5, ARPC1B, ARRB1, ATP2A2, AXIN1, BMP4, CAV1, CDH5, CDKN2A, CLTB, CREB3L1, CTNNA1, CTNND2, FGF1, GADD45B, GSR, JAK2, KLF5, KRT8, MAP4K4, MDM2, NCOA4, NFE2L2, PDGFA, PDGFB, PIK3CD, PKP2, PLAU, PODXL, PTPN11, RUNX2, SERPINE1, SERPINH1, SLC39A14, SPP1, SQSTM1, TGFB1, TGFBR2, TLN1, TNFRSF10C, TPM1, TRAF2, TXNRD1

Column: mmc3.xlsx-Sheet1-Unnamed_12
Genes (41): ACTN4, ADAM9, ADCY2, ANXA6, ARPC4, ARX, CAV1, CCND1, CDH13, CDKN2A, CST1, CTNNA1, EIF2AK2, FGF1, FHL2, FN1, FTL, GADD45B, GSR, INHBA, IRS2, ITPR2, KLF5, MDM2, ME1, MSN, MYL12A, MYOF, OSMR, PDGFA, PDGFB, PIK3CD, PXN, RAP1A, RPS6KA4, SELENOF, TIMP3, TLR4, TNFRSF10A, TNFRSF1A, TRAF2

Column: mmc3.xlsx-Sheet1-Unnamed_13
Genes (32): ACTB, ALPL, ATP2A2, CCND1, CDC34, CREB3L1, CTNNA2, DUSP6, EHD2, EZR, FADD, FGF1, INF2, INHBA, ITGAV, LRRC8A, MDM2, NFE2L2, PDGFB, PIK3CD, PTPN11, RAP1A, RUNX2, S100A6, SELENOT, SERPINE1, SLC2A3, SOD1, SPP1, SPRY2, TGFB1I1, YBX3

Column: mmc3.xlsx-Sheet1-Unnamed_14
Genes (31): ACTN4, ASTN1, CAPNS1, CCND1, CD44, CNN2, COL1A1, CREB3L2, DDAH1, DUSP10, DUSP6, EGR1, FGF1, FLNA, FN1, ITGAV, LMNA, MAP3K14, MYO1C, PDGFA, PLAU, PODXL, S100A10, SELENOI, SFN, SLC2A3, SLC38A2, SQSTM1, TGFBR2, TLR4, TNFRSF1A

Column: mmc3.xlsx-Sheet1-Unnamed_15
Genes (26): ACTB, ACTN4, AXIN1, BOK, CCND1, CDC14B, CREB3L1, CTNNA1, DSTN, EPHA2, IL11, IL6, IRS2, MYH9, RAPGEF1, RGS5, RUNX2, SLC39A14, SNCA, SOD1, SPP1, TBC1D4, TIMP1, TNFRSF1A, TNFRSF21, TRIM5

Column: mmc3.xlsx-Sheet1-Unnamed_16
Genes (21): ACTB, ASCC3, CNN1, CREB3L2, ETV5, FGF1, FLNA, FLNB, IER3, ITGAV, PLAU, PLIN2, RAPGEF1, RUNX2, S100A6, SLC2A14, SLC9A1, TGFBR2, TNFRSF1A, TPCN2, ZYX

Column: mmc3.xlsx-Sheet1-Unnamed_17
Genes (17): AXL, DIAPH3, FLNB, IGFBP7, IL6, ITGAV, JAK2, MAFG, MAP3K14, MDM2, NFE2L2, NQO1, RPS6KA4, RUNX2, SPP1, TGFBR2, TLN1

Column: mmc3.xlsx-Sheet1-Unnamed_18
Genes (15): CALD1, CCND1, EZR, FLNA, G6PD, IGFBP7, IL4R, ITGAV, MAFF, MAP4K4, NFE2L2, PPP3CC, TIMP3, TLN1, TLR4

Column: mmc3.xlsx-Sheet1-Unnamed_19
Genes (12): FADD, FLNC, ITGA3, ITGAV, JAK2, MAFF, ME1, RAP1A, S100A4, SQSTM1, TGFB1, VCL

Column: mmc3.xlsx-Sheet1-Unnamed_20
Genes (12): CD44, DUSP10, FLNB, FN1, GADD45B, GCLM, LIMS1, PELO, SFN, TEAD4, TNS1, VASP

Column: mmc3.xlsx-Sheet1-Unnamed_21
Genes (9): CAV2, FLNA, FLNC, IGFBP6, IL4R, MAP2K3, OSMR, PLK2, SQSTM1

Column: mmc3.xlsx-Sheet1-Unnamed_22
Genes (8): COL1A1, EGR1, EPHA2, FLNB, ITGA3, RGS9, TLR4, TXNRD1

Column: mmc3.xlsx-Sheet1-Unnamed_23
Genes (8): ACTN1, ANXA1, ATF4, FLNC, FN1, FTL, IL6, MYOF

Column: mmc3.xlsx-Sheet1-Unnamed_24
Genes (6): CAV1, COL4A1, GSR, MAP3K14, NFE2L2, OSMR

Column: mmc3.xlsx-Sheet1-Unnamed_25
Genes (6): ATF4, COL1A1, FN1, MDM2, SLC39A14, TNFRSF10C

Column: mmc3.xlsx-Sheet1-Unnamed_26
Genes (6): ACTN4, COL5A1, COL9A3, MAP4K4, NFATC1, TGFBR2

Column: mmc3.xlsx-Sheet1-Unnamed_27
Genes (5): COL4A1, PARVB, PTPN11, SLC7A5, TLR4

Column: mmc3.xlsx-Sheet1-Unnamed_28
Genes (5): COL1A1, COL5A3, EPHA2, F3, MAFG

Column: mmc3.xlsx-Sheet1-Unnamed_29
Genes (5): ATF4, CDC42EP3, MDM2, MMP10, MYL7

Column: mmc3.xlsx-Sheet1-Unnamed_30
Genes (5): COL4A1, CREB5, EPHA2, MAFF, TPCN2
